Paper: PMC12455101
Source: Rummagene, which extracts columns of genes from supplementary tables. Genes are given as human symbols even where the study used another organism, and not in the table's order.

Column: main.nxml-Table_1-Protein
Genes (5): ALDOB ATRN QSOX1 SELENOP SLC25A6

Column: mmc1.pdf-0-Gene
Genes (7): ALDOB ATRN ITIH4 QSOX1 SELENOP SERPINC1 TTR
